Paper: PMC5688663 (part 2 of 8)
Source: Rummagene, which extracts columns of genes from supplementary tables. Genes are given as human symbols even where the study used another organism, and not in the table's order.

Column: 13059_2017_1349_MOESM3_ESM.xlsx-xCell_signatures_txt-Unnamed_6
Caption: and innate immunity cells, hematopoietic progenitors, epithelial cells, and extracellular matrix cells (Additional file **3**)  The 489 cell type gene signatures. (XLSX 417 kb)
Genes (311): ABCD1, ADH1B, ADH1C, ADRA1A, AFM, AGT, ANXA2, ANXA3, ANXA5, ANXA7, APOC3, AQP8, ARF4, ARHGAP6, ARHGEF15, ARID3A, ARNT, ARSB, ART1, ART3, ASGR2, ASPA, ATF6B, ATOX1, ATP1B1, ATP1B2, ATP1B3, ATP2A2, ATP5PF, ATP6V0C, ATP6V1A, ATP6V1C1, ATP6V1G2, ATP7B, AURKA, AVP, AVPR1A, B3GNT3, BCL2L11, BEST1, BLVRA, BMP8B, BMPR1A, BMX, BPI, BST1, BTF3, BTK, BUB1B, BUB3, C1QA, C1QB, C1S, C3AR1, C8G, CACNA1C, CACNB3, CAD, CAMP, CAPN3, CAPZB, CASP10, CASP5, CASP8, CAV2, CCL13, CCL17, CCL18, CCL22, CCNA2, CCNF, CCR7, CCR8, CD19, CD1B, CD1C, CD1E, CD22, CD27, CD28, CD300C, CD37, CD3E, CD3G, CD40LG, CD5, CD52, CD63, CD72, CD79A, CD80, CD8A, CD8B, CDH3, CDH9, CDKL5, CEACAM1, CEACAM3, CEBPE, CENPA, CETP, CFP, CHIT1, CKM, CLDN5, CLEC3B, CLIP1, CLTA, COL19A1, COL1A1, COLEC10, COPA, COX4I1, CPA3, CPE, CRHBP, CRYGD, CSNK1A1, CSNK1D, CTLA4, CTSK, CX3CR1, CXCR2, CXCR6, CYP19A1, CYP27B1, DAB1, DBI, DCC, DCTN1, DDOST, DDX10, DDX3X, DEFA4, DHX15, DLAT, DNTT, DR1, DSC1, DSC3, DSG3, DYNC1LI2, EEF1D, EGFR, ELK1, EPB42, EPYC, ERG, ERN1, FABP7, FANCG, FBL, FCER1A, FCN1, FDX1, FEN1, FGF7, FGR, FKBP2, FLT3, FOLR2, FOXC2, FOXD1, FPR2, FPR3, FTL, GIPR, GJB5, GLG1, GNG3, GPC4, GPD1, GPR15, GPR27, GRSF1, GSTM5, GUCA1A, GYPB, GYPE, GZMB, GZMK, H2BC3, H3-3B, H3C1, HADHA, HAND2, HAS1, HBB, HBD, HBEGF, HDC, HEXB, HLA-DQA1, HMOX2, HOXA3, HOXD1, HP, HPGDS, HSPA6, HTR2B, HYAL2, IGLL1, IL2RA, IL2RB, IL3RA, IL5RA, INPP4A, IRF4, ISLR, ITGB4, ITGB6, ITK, JAK3, KALRN, KCNA5, KCNJ13, KCNN3, KDR, KLRD1, KRT1, KRT2, KRT6B, LAMA5, LAMP1, LBP, LY9, LYL1, LZTR1, MEFV, MLLT1, MMP17, MMP19, MNAT1, MPL, MS4A1, MS4A3, MYF5, MYL1, MYL4, MYO16, MYOG, NCK1, NCR1, NEUROD2, NPAT, NPR1, NTRK1, NUBP1, NXT1, P2RX1, PF4V1, PFN2, PGLYRP1, PHOX2A, PKD2L1, PLCG1, PLCL1, PLIN1, PLS3, POU2F2, PPM1B, PRELP, PSMA6, PTGDR, PTGIR, RAPGEF1, RBL2, REV1, RGS13, RHOA, ROBO4, RPL10, RRM2, RUVBL2, S100A10, S100B, SCT, SELE, SELP, SERPINB5, SFN, SGCD, SIM1, SLPI, SMAD2, SNRPC, SOX10, SPIB, SSR4, SSX3, STAM, STXBP2, SYPL1, TACSTD2, TIE1, TKTL1, TMED7, TNFRSF13B, TNFRSF17, TNFSF8, TNXB, TP53TG5, TSPO, UPK3A, VWF, XCL1, XIAP, ZAP70, ZMYM4, ZNF16, ZNF236

Column: 13059_2017_1349_MOESM3_ESM.xlsx-xCell_signatures_txt-Unnamed_7
Caption: and innate immunity cells, hematopoietic progenitors, epithelial cells, and extracellular matrix cells (Additional file **3**)  The 489 cell type gene signatures. (XLSX 417 kb)
Genes (336): ACE, ADAMTS12, ADAMTS8, ADH1C, AFM, AGT, AGTR2, AGXT, ALDH1A2, ANXA2, ANXA3, AP1M2, APOC3, ARCN1, ARF3, ARHGAP6, ARHGEF15, ARL2, ARSA, ART3, ASGR2, ATOX1, ATP1A2, ATP1B2, ATP2A2, ATP2A3, ATP6V0A1, ATP6V0C, ATP6V1C1, AVPR1A, BAD, BAG2, BCL2A1, BGN, BLK, BMP8B, BPI, BRCA1, BTF3, BTK, BTN2A1, BYSL, C1QA, C1QB, C1S, C3AR1, CA8, CACNA1C, CACNA1E, CALM1, CALR, CAMLG, CAPN3, CAST, CAV1, CAV2, CBLC, CCL13, CCL17, CCL18, CCL23, CCL8, CCNF, CCR6, CCR7, CD163, CD180, CD19, CD1A, CD1C, CD1E, CD2, CD22, CD34, CD37, CD3G, CD4, CD40LG, CD48, CD5, CD52, CD6, CD63, CD7, CD72, CD79A, CD79B, CD80, CD86, CD8A, CD8B, CD9, CDC20, CDH11, CDH9, CDK2AP1, CEACAM8, CENPI, CETP, CFAP410, CFP, CHIT1, CHRNB2, CLC, CLCN7, CLDN5, CLEC1B, CNMD, CNR1, COL14A1, COL17A1, COL19A1, COL1A2, COL3A1, COLQ, COPB1, COXFA4, CPA3, CRABP1, CRHBP, CSF3R, CSNK1G3, CTLA4, CTSG, CX3CR1, CXCR1, CXCR2, CXCR3, DAGLA, DDX47, DEFA5, DHX9, DIPK2B, DNAJB1, DNASE1L3, DNTT, DOLK, DPAGT1, DPT, DSC1, DSC3, DSG3, EDN2, EEF1D, EFNB1, EIF2B2, EIF4E2, ENTPD2, EPYC, ERCC1, ERCC3, ERCC8, ERG, ERN1, ESR2, EVPL, F3, FCAR, FCER1A, FCGR3B, FDPS, FEN1, FGR, FKTN, FLT3, FMO2, FOLR2, FPR2, FXN, GDF5, GGCX, GIPR, GJB5, GNAS, GOLGA3, GOLGA4, GPC4, GPD1, GPR15, GPR171, GPR25, GPR27, GPR4, GRIA3, GRSF1, GSTM5, GYPE, GZMA, GZMH, H4C6, HAND2, HAS1, HAUS3, HBB, HDC, HEXA, HIC1, HK3, HMBS, HOXA11, HOXA7, HPD, HS3ST2, HSPA6, HTR2A, HYAL2, IDH3A, IGLL1, IL12B, IL18RAP, IL1A, IL2RB, IL5RA, IPCEF1, IPO5, IRF3, ISLR, ITGAX, ITGB6, JAK3, KALRN, KCNA2, KCNA5, KCNJ1, KCNMB1, KCNN3, KLF1, KLRD1, KRT1, KRT7, L1TD1, LBP, LHX1, LILRA1, LPAR4, MAK, MASP1, MBD4, MCF2L2, MED1, MMP19, MMRN1, MPL, MPO, MRPS2, MS4A1, MS4A2, MS4A3, MSTN, MYBPC2, MYBPH, MYL1, MYL4, MYOD1, MYOM1, NCAPD3, NCR1, NDUFA8, NDUFA9, NFATC4, NFKB1, NMUR1, NOVA2, NPAS1, NPAT, OCA2, OGN, OXA1L, P2RY13, PCCB, PCDH8, PCDHA2, PGLYRP1, PKP4, PLIN1, PLS3, PNMT, PNOC, PNP, POLD2, POLE2, PPP1R1A, PRELP, PRKAG1, PRMT2, PRSS8, PSD, PTK6, PTPN6, PTTG1IP, RAPSN, RBMS1, RGS6, RHOC, RNASE2, RNF216, RNGTT, ROBO4, RPL3L, RPS19, RRAS2, SACM1L, SELP, SERPINI2, SFN, SGCA, SH2D1A, SLAMF1, SLC1A7, SNPH, SNX2, SOX10, SOX15, SPIB, SSR4, STAM, STAP1, SYCP1, TBCC, TGM5, TIE1, TKTL1, TNC, TNFSF18, TNFSF8, TNP2, TPM3, TRADD, TSPO, TTN, TYR, UCP3, VENTX, VPREB1, VWF, WRAP53

Column: 13059_2017_1349_MOESM3_ESM.xlsx-xCell_signatures_txt-Unnamed_8
Caption: and innate immunity cells, hematopoietic progenitors, epithelial cells, and extracellular matrix cells (Additional file **3**)  The 489 cell type gene signatures. (XLSX 417 kb)
Genes (346): ABCA6, ACTL6B, ADAMDEC1, AFM, AGXT, AHSG, AIMP1, ALDH1A2, ALDOB, ANKRD55, ARF4, ARG1, ARHGEF15, ARL1, ASTE1, ATF1, ATP1A2, ATP2A1, ATP2A3, ATP2B2, ATP2B3, ATP5MC1, ATP6V1A, ATP6V1C1, ATP6V1E1, AUP1, BAG3, BMP4, BMP8B, BMPR1A, BNIP2, BPI, BTK, BUB1, C11orf16, C1QB, C3AR1, C4BPA, C7, C8G, CACNB1, CACNB4, CALR, CAMK2A, CAMLG, CAMP, CASP10, CAV1, CBLC, CCL13, CCL17, CCL18, CCL19, CCL24, CCNG1, CCR3, CCR4, CCR7, CCR9, CD19, CD1E, CD2, CD22, CD247, CD27, CD28, CD2AP, CD37, CD3D, CD40LG, CD48, CD5, CD6, CD63, CD72, CD79A, CD79B, CD80, CD86, CD8B, CD9, CDK1, CDK4, CDKN3, CEACAM1, CEBPE, CEP55, CETN2, CETP, CFP, CLC, CLDN5, CLEC10A, CLEC11A, CLNS1A, CLU, COL14A1, COL3A1, COL4A1, COXFA4, CPA3, CPE, CRHBP, CRMP1, CRTAM, CRYGD, CSF2RB, CSNK1D, CSTA, CTLA4, CTNNA3, CTNNBL1, CTSW, CUL7, CXCR1, CXCR2, CXCR6, CYP19A1, DCTN1, DENND1A, DNAJB1, DNAJB14, DNMT1, DNTT, DPT, DRG2, DSG3, DUSP8, EFNA2, ELANE, ELK1, EMCN, EPCAM, EPHB2, ERCC8, EREG, ERG, ESYT1, FCAR, FCER1A, FCGR3B, FEZ2, FGFBP1, FIBP, FKBP15, FKBP2, FKTN, FLT4, FOXC2, FOXD2, FPR2, FPR3, FTL, FZD2, GABRA6, GJB3, GLRX5, GLUD1, GNLY, GOLGA4, GP6, GPR137B, GPR15, GPR171, GPR25, GPR3, GRK6, GRM6, GRSF1, GSTM5, GTF3C1, GYPA, GZMB, GZMH, GZMK, GZMM, HAND2, HAS1, HBB, HBD, HDAC6, HDC, HDLBP, HES2, HIC1, HLA-DQB2, HNRNPAB, HNRNPL, HOXA10, HOXD1, HS3ST2, HSF4, HTR2B, HTR3A, IBSP, ICOS, IDUA, IGBP1, IL16, IL18RAP, IL1A, IL2RA, IL5RA, INHBC, IPCEF1, ITGA9, ITGAX, KCNA5, KDR, KIF26B, KIF5A, KLHL26, KLRB1, KLRD1, KPNB1, KRT2, KRT6A, KRT6B, KSR1, LAD1, LAG3, LAIR2, LAPTM4B, LBP, LIM2, LIMS1, LPAR4, LRP2BP, LRP4, LY6H, LY86, LY9, MBD4, MEFV, MICB, MMP25, MMRN1, MMRN2, MS4A1, MSR1, MTRF1, MYBPC1, MYCT1, MYF5, MYL11, MYL4, MYOG, NCKAP1, NCR1, NDUFS5, NFATC4, NMUR1, NR2F6, NUP98, NXT1, OGN, P4HB, PARN, PCNT, PDE6G, PGK1, PHLDA2, PIR, PKD2L1, PKMYT1, PLA2G5, PLCL1, PLIN1, PLP2, PLXDC1, PNMT, PNOC, PPM1G, PPP2R1B, PPWD1, PRDM4, PRELP, PREPL, PRG2, PRKG1, PRTN3, PTGDR, PTPN6, RAD17, RALA, RAPSN, RARA, RBL2, RGS11, RGS6, RGS9, RHOA, RHOC, RHOG, RNGTT, ROBO4, RPA3, RRP1B, RUNX1, RUNX3, RYR3, S100A12, S1PR2, SCAMP2, SCT, SDC4, SEC14L5, SEMA3F, SEMA6B, SERPINH1, SFN, SHQ1, SIM1, SLC1A2, SLC4A1, SP140, SPATS2, SPIB, SPTAN1, SSR1, STAR, STUB1, SULT2B1, TACO1, TCL1A, TCOF1, TEC, TF, TFCP2, TLR7, TNFRSF8, TNFSF18, TP53TG5, TPP1, TRAF1, TREM1, TRIM27, TSPAN32, TSPO, TYRP1, UFC1, VPREB3, VPS52, VWF, ZNF236, ZNRF4

Column: 13059_2017_1349_MOESM3_ESM.xlsx-xCell_signatures_txt-Unnamed_9
Caption: and innate immunity cells, hematopoietic progenitors, epithelial cells, and extracellular matrix cells (Additional file **3**)  The 489 cell type gene signatures. (XLSX 417 kb)
Genes (365): ABTB2, ACD, ACSBG1, ADAMDEC1, ADAMTS12, ADAMTSL2, ADIPOQ, AHSG, AHSP, ALB, ALDH1A2, ALDH2, AP1M2, APOF, ARHGAP6, ARHGEF15, ARL1, ARNT, ARPC5L, ART4, ASTE1, ATP1B3, ATP2A1, ATP2B2, ATP5PF, ATP6V0A1, ATP6V0C, ATP6V1G2, BAG2, BANP, BEST1, BLVRA, BMX, BNIP2, BTF3, BTNL8, C1QA, C3AR1, C8G, CA1, CA3, CACNA1C, CALB1, CAMKV, CAPN2, CAPN3, CASP10, CASP5, CASQ1, CAV1, CAV2, CAV3, CCL13, CCL17, CCL19, CCL22, CCL23, CCR1, CCR3, CCR4, CCR6, CCR7, CCR8, CD160, CD209, CD22, CD247, CD28, CD33, CD34, CD37, CD3G, CD40LG, CD48, CD53, CD63, CD7, CD70, CD72, CD79A, CD86, CD93, CDH6, CDK1, CDK2, CEACAM8, CENPF, CEP55, CETN2, CFP, CHIT1, CISD1, CLCN7, CLEC1A, CLEC1B, CLNS1A, CLTA, CNN1, COL10A1, COL14A1, COL5A1, COX4I1, CRABP1, CRH, CRHBP, CRTAM, CRYGD, CSF2RB, CSF3R, CSNK1G3, CTBP1, CTLA4, CTRB2, CTSG, CTSW, CXCL9, CXCR2, CXCR6, CYP27B1, DAB1, DDX3X, DEFA4, DERL2, DNAJA2, DNAJB1, DNAJB14, DNAJC4, DNASE1L3, DSC1, DYNC1LI2, DYNLT1, EBF2, ELN, ELP3, EMCN, ENO1, EPCAM, EREG, EVPL, EXTL1, F13A1, FAM124B, FARP2, FAT2, FCER1A, FCRL2, FGF7, FGF8, FGL2, FH, FLT1, FLT3, FLT4, FOXD1, FOXM1, FPR2, FUS, GABRR2, GCK, GEMIN7, GFRA2, GGA2, GJB5, GLI2, GMIP, GOLGA1, GOLGB1, GP6, GPR27, GPR3, GRM7, GSTM5, GTF3C1, GYPA, GYPB, GZMB, GZMH, GZMK, H1-1, H2BC3, HBD, HIC1, HIF1A, HK3, HLA-DQA1, HLA-DQB2, HLCS, HMGB2, HNRNPL, HOXA11, HOXA3, HPGDS, HRC, HS3ST3B1, HTR1B, HYAL2, ICOS, IFNG, IGLL1, IL10RA, IL1A, IMPACT, INHBC, ISLR, ITGA2B, ITGB4, ITK, JAG2, KANK3, KCNK13, KCNK7, KCNN3, KLRG1, KRT1, KRT7, LAG3, LAMA3, LHX1, LILRB2, LONP1, LPAR4, LTA, LTF, LTK, LY6D, LY9, MAP3K7, MAPK3, MED1, MEFV, MFAP3, MGAT5, MMP19, MMRN1, MMRN2, MNDA, MORF4L2, MPL, MS4A1, MS4A2, MS4A6A, MTRF1, MYBL2, MYH7, MYL11, MYL4, MYO15A, NCAN, NCR1, NDFIP1, NDUFS5, NUP37, P2RY13, P2RY14, PARP11, PAX5, PCNT, PDE1B, PGK1, PHF20, PHF3, PI3, PITPNA, PLA2G1B, PLCG1, PLIN1, PLS3, PNOC, PNP, POLDIP3, POLE2, POLR2G, POU3F3, PPP1R1A, PPP2R1B, PRB3, PRELP, PRF1, PRG2, PRKG2, PSG11, PSMA6, PTGER3, PTPN4, PTTG1, RAB25, RAB7A, RAD17, RAG2, RANGAP1, RAPSN, RBL2, RBMS1, RGS1, RGS13, RHAG, RING1, RNASE2, RNF7, ROBO4, RPLP2, RUNX1, RUNX2, S100A12, S100G, S1PR2, SCAMP3, SCARF1, SCT, SEC24A, SH2D1A, SH3BP2, SIT1, SLAMF1, SLC11A1, SLC16A6, SLC31A1, SLC4A1, SLC66A1, SLCO5A1, SLPI, SNED1, SNX2, SOX10, SOX15, SP140, SPIB, SSR1, SSTR3, STAG3, STAM, STAR, STIL, TACSTD2, TBC1D5, TBX21, TBX4, TCL1A, TF, TIE1, TLL2, TLR7, TMEM212, TMEM39B, TNFRSF13B, TNFRSF17, TNFSF11, TNXB, TOMM20, TPSAB1, TRAF3, TRAPPC2L, TREM2, TSPO, TUBB1, TYR, UBA5, UNG, USO1, VPREB3, VWF, ZDHHC18, ZNF197, ZNF394, ZNF408

Column: 13059_2017_1349_MOESM3_ESM.xlsx-xCell_signatures_txt-Unnamed_10
Caption: and innate immunity cells, hematopoietic progenitors, epithelial cells, and extracellular matrix cells (Additional file **3**)  The 489 cell type gene signatures. (XLSX 417 kb)
Genes (354): ABCF2, ACTR3, ADAMTS12, ADIPOQ, AHSP, ALB, ALDH2, ALDH3A2, ALDOB, AMBP, AMZ2, AP2M1, ARHGAP15, ARL1, ARL8B, ARR3, ARSB, ASAP2, ATP6V1E1, ATP6V1G2, BLVRA, BMP8B, BMX, BYSL, C1QA, C1QB, C3AR1, CA3, CA8, CACNA1C, CACNA1S, CAMK2B, CAMLG, CASP10, CASP8, CASQ1, CASQ2, CAST, CCL13, CCL17, CCL19, CCL22, CCL24, CCL25, CCNC, CCNG1, CCR1, CCR3, CCR4, CCR6, CCR7, CD180, CD209, CD22, CD27, CD34, CD40LG, CD52, CD53, CD7, CD72, CD79A, CD79B, CD9, CD93, CD96, CDC25C, CDC50B, CDC5L, CDH11, CDH6, CDK9, CDKL5, CEPT1, CETP, CFP, CHEK1, CHMP7, CIAPIN1, CILP, CLC, CLCA2, CLCN7, CLEC10A, CLEC1A, CLEC1B, COL14A1, COL19A1, COL1A1, COL6A1, COL6A3, COLQ, COMP, COX5B, CPA3, CRMP1, CRTAM, CRYGD, CSF3R, CSNK2A2, CTLA4, CTNNA1, CTSG, CTSW, CXCR2, CYBB, DAD1, DAGLA, DDX5, DEFA4, DENR, DLEC1, DMWD, DNAJB1, DNASE1L3, DNMT1, DNTT, DOC2B, DPP8, DPYS, DSC3, DSP, EBF2, EIF2B2, EIF4G2, EIF5, EMCN, ENTPD1, EPN2, EPX, ERCC3, ERG, ERLIN1, ERN1, ESYT1, EXOC1, EXT2, F13A1, FAT2, FBXL8, FCAR, FCER2, FCRL2, FGR, FKTN, FLT1, FLT3, FOXC2, FSCN2, GDF10, GIPR, GJA4, GJB3, GNG3, GOLGA4, GPI, GPLD1, GPN3, GPR137B, GPR18, GPR3, GPR4, GRK6, GSG1, GYPE, GZMB, GZMH, GZMK, H1-3, H3-3B, H4C3, HAMP, HAND2, HAS1, HBD, HEXA, HMBS, HOXB8, HPGDS, HS3ST3B1, HTR2B, HYAL2, IBSP, ICOS, IFNG, IFRD2, IGLL1, IKZF4, IL17B, IL2RB, IMPDH1, IPO7, IRF6, ISLR, ITGB6, ITGB7, ITIH3, ITIH4, JAK3, KANK3, KCNAB2, KCNJ1, KCNK10, KIF20A, KRT1, KRT5, KRT6B, KSR1, LAD1, LAMB3, LGALS1, LILRA5, LILRB2, LILRB4, LIMS1, LMTK1, LSM2, LTC4S, LYST, MBD4, MCF2L2, MCTS1, MEFV, MGAT2, MICB, MLH3, MMP11, MMRN2, MPHOSPH6, MPO, MRPS2, MS4A6A, MUSK, MYL1, MYOM1, NCK1, NCKAP1, NFATC4, NFKB1, NFYA, NOL12, NPHP4, NPRL2, NPY2R, NXPH3, ONECUT1, OXA1L, P2RY14, PAX5, PCCB, PCLAF, PCNT, PDCD1, PHKB, PKLR, PLCL1, PLXNC1, PNOC, POU6F1, PPP1R1A, PPP2R1B, PRELP, PRF1, PRG2, PRMT2, PRTN3, PSG11, PSMB5, PSMD10, PTCRA, PTGDR, PTGER1, PTGER3, PTGES3, PTGIR, PTN, PTTG1IP, PVRIG, QPCT, RASA2, RBMS1, RHAG, ROBO4, RPL14, RUFY1, RUNX1, RUNX3, S100A12, S100A14, SELE, SFN, SH2D1A, SIGLEC6, SIGLEC8, SIRPG, SKI, SLC12A3, SLC25A44, SLC31A1, SLC35A2, SLC6A12, SMCP, SNRPC, SNRPD1, SOX15, SOX18, SP140, SPIB, SRC, SSR1, SSR4, STAB1, STMN4, STXBP2, SYPL1, TACR1, TBCC, TBX21, TBX4, TESK1, TMEM40, TMEM70, TNFRSF13B, TNFRSF8, TNFSF18, TNFSF8, TNNI1, TPO, TPSAB1, TRAF3, TREM1, TRPM6, TSPO, TUBB1, TUFT1, UBAP2, UBE2G1, UBE4A, UCP3, UMPS, UPK3A, USP36, VN1R1, VPREB1, VPS52, VPS54, WRAP53, XCL1, YIF1A, ZAP70, ZBP1, ZMYM3, ZMYND11, ZNF221

Column: 13059_2017_1349_MOESM3_ESM.xlsx-xCell_signatures_txt-Unnamed_11
Caption: and innate immunity cells, hematopoietic progenitors, epithelial cells, and extracellular matrix cells (Additional file **3**)  The 489 cell type gene signatures. (XLSX 417 kb)
Genes (334): ADAM12, ADAMTS8, ADAMTSL2, ADIPOQ, AIMP2, ALDH1A1, ALDH1A2, ALDH3A2, ALDOB, AMBP, APOF, ARHGEF15, ARL4C, ARPP21, ART1, ATP5F1C, ATP6V0A1, ATXN7, BAD, BAG2, BAIAP3, BANP, C1QA, C3AR1, CA1, CA7, CABIN1, CACNA1A, CACNA1S, CACNB1, CAMP, CANX, CAPN2, CAV1, CBR3, CCL17, CCL22, CCL23, CCL24, CCNA2, CCR1, CCR2, CCR3, CCR7, CCR8, CCR9, CCT6A, CD180, CD1C, CD1E, CD2, CD209, CD22, CD27, CD28, CD2AP, CD33, CD34, CD37, CD4, CD48, CD63, CD72, CD79A, CD79B, CD84, CD8A, CD96, CDC14A, CDC25C, CDC27, CDC50B, CDH18, CDK1, CENPA, CETN2, CETP, CFP, CHN1, CILP, CIRBP, CLCN5, CLDN4, CLEC10A, CLEC1B, CNN1, COL10A1, COL14A1, COL1A2, COL6A2, COLEC10, COPB1, COQ3, COX4I1, COX5B, COX7C, CRHBP, CRY2, CRYBB1, CSF1, CSF1R, CSN1S1, CSNK1A1, CSNK1G3, CTSG, CTSW, CUEDC2, CUX2, CXCR6, CYC1, CYP19A1, DAB1, DDX47, DENND1A, DES, DNTT, DRP2, DSC1, DSG3, DUT, DYNC1LI2, EBF2, EFNB3, EIF2B2, ELK1, EMCN, ENO1, ERG, ETV3, F3, FBXL5, FCER1A, FCER2, FCGR3B, FGF7, FGFBP1, FKTN, FLT3, FOXI1, FOXP3, FPR3, FSCN2, GGA2, GGCX, GIMAP4, GIPR, GJB3, GJB5, GLB1, GOLGA4, GOLGB1, GP5, GPD1, GPR4, GPX7, GYG1, GZMB, GZMH, GZMM, H2AX, H2BC17, HAMP, HAND2, HBB, HDC, HDLBP, HIVEP3, HMOX2, HNRNPA2B1, HOXA3, HOXB9, HP, HRH4, HS3ST2, HSF4, HTR1B, IDUA, IFNG, IL18RAP, IL1A, IL5RA, INTS5, IPO5, IRF4, ISLR, KCNA2, KCNMB1, KDELR2, KDM6B, KDR, KIF22, KLF1, KLRB1, KLRD1, KRT19, KRT2, KRT6B, KRT7, KRTAP1-1, LAG3, LAMA3, LAPTM4B, LILRA1, LILRA2, LILRA5, LILRB4, LMTK2, LRRFIP1, LYL1, MAB21L2, MAN2C1, MAPK1, MCF2L2, MEN1, MFAP3, MLF2, MLH1, MMP17, MMP3, MMRN1, MMRN2, MORF4L2, MPO, MTRF1, MYBPC2, MYBPH, MYCT1, MYL1, MYL4, MYOC, NCAN, NCKAP1L, NFRKB, NFYA, NPAT, NUP98, OLIG2, P2RY13, PADI4, PARP11, PDCD1, PFN2, PGK1, PHKB, PIR, PLCG1, PLP2, PLS3, PLXDC1, PLXNB3, PMFBP1, PNOC, POLE2, POU6F1, PPP2R1B, PRG2, PRMT2, PTCRA, PTEN, PTGDR, PTGER3, PTTG1IP, PYHIN1, RAB7A, RAD50, RAG2, RALA, RASSF7, RBL2, RER1, RFX2, RGS1, RGS11, RIC8A, RNF113A, RNGTT, RNPEPL1, RNPS1, ROBO4, RYR3, S100A12, S100A14, S1PR2, SACM1L, SCRG1, SDAD1, SGCG, SIGLEC6, SLC10A3, SLC11A1, SLC31A1, SLC38A7, SLC45A2, SLC5A2, SLC6A13, SMC6, SNPH, SNX5, SON, SORCS3, SPIB, SPINT1, SPINT2, STAG3, SURF2, TAF6, TEK, THOP1, TKTL1, TLL2, TMEM11, TNC, TNFSF18, TNNT2, TNP2, TNPO3, TP53TG5, TPO, TPP1, TRAT1, TSHR, TUBB1, TYR, UBE2G1, UBE2I, VENTX, VPREB1, VPREB3, WDFY3, ZBTB32, ZMYM4, ZNF221, ZNF3, ZNRF4

Column: 13059_2017_1349_MOESM3_ESM.xlsx-xCell_signatures_txt-Unnamed_12
Caption: and innate immunity cells, hematopoietic progenitors, epithelial cells, and extracellular matrix cells (Additional file **3**)  The 489 cell type gene signatures. (XLSX 417 kb)
Genes (319): ABCA6, ABCC2, ABTB2, ADIPOQ, AIMP1, ALDOB, AMBP, ANPEP, AP1M2, AP4E1, APCS, APOF, ART3, ATG2B, ATP5MC1, BAIAP3, BPI, BUB3, C1QB, CA8, CABP5, CACNA1C, CACNA1S, CACNB1, CACNB2, CACNG1, CALR, CAMLG, CANX, CAPN3, CAV1, CCDC88A, CCKAR, CCL18, CCN4, CCNB1, CCR1, CCR6, CCR8, CD163, CD19, CD209, CD226, CD244, CD33, CD36, CD3D, CD40LG, CD5, CD63, CD72, CD79A, CD79B, CD8B, CDC123, CDC25C, CDH15, CELSR3, CENPA, CEPT1, CETP, CHAF1B, CHEK1, CHIT1, CILP, CLEC10A, CLEC1A, CLEC4A, CLU, COG2, COL10A1, COL19A1, COL1A1, COL3A1, COL5A3, COL8A2, COLEC10, COMP, COX15, COX5B, COX7A1, COX8A, CPA3, CRTAM, CRYGD, CSF1, CSF1R, CSF2RB, CSNK1G3, CSNK2A2, CTLA4, CTNNA1, CTNNBL1, CTRB2, CUL1, CUX2, CXCL9, CXCR2, CXCR6, CYBB, CYP19A1, DAGLA, DAZL, DDX3X, DHX9, DIPK2B, DOC2B, DPEP2, DPF3, DPT, DRC4, DSP, DYNLT1, EIF4E2, EMILIN1, ENTPD1, EPB42, EPHA1, ESR2, ETV3, FANCA, FARP2, FBXL5, FCER1A, FCRL2, FDPS, FDX1, FKBP15, FLNB, FLT3, FOXC2, FOXP3, FPR2, FPR3, FTO, GFRA2, GGCX, GJB5, GLT8D1, GLUD1, GMFB, GMIP, GNA15, GNAS, GPR15, GPR183, GRIA1, GRIK3, GRIN1, GZMA, GZMH, H2BC17, H3C1, H3C3, HADHB, HAND2, HDLBP, HIC1, HLA-DOA, HMBS, HMOX2, HNRNPL, HOXA11, HOXA3, HOXD10, HPGDS, HRH2, HSPB7, HTR1B, HTR2B, ICOS, IER3, IGF2BP3, IGLL1, IL16, INSL3, IPCEF1, IPO5, IRF6, ISLR, ITIH4, JAK3, KCNN3, KDR, KIFC1, KIRREL1, KRT17, LAD1, LAG3, LAIR2, LAMB3, LAMP1, LILRB2, LMTK1, LRRC36, LTF, LTK, LY9, LYVE1, MAPK12, MBD4, MCF2L2, MGAT2, MGAT5, MGST3, MINPP1, MMRN2, MPHOSPH6, MPO, MRTFA, MS4A3, MYCT1, MYF5, MYH2, MYL12B, MYL2, MYOG, MYOM1, NCKAP1L, NCR1, NDUFA1, NDUFA8, NEK1, NFATC4, NFRKB, NT5C, OSM, P2RY13, PAK2, PCNT, PDCD10, PI3, PKLR, PLCG1, PLCL1, PLXDC1, PNOC, POLDIP3, POMP, PRELP, PREPL, PRF1, PRG2, PRKAG1, PRL, PRMT2, PRMT5, PRTN3, PSD, PSMA6, PTGDR, PTGER3, PTP4A2, PTPN4, PTPRCAP, PWP1, RAPGEF6, REM1, RGS13, RHAG, RNASE2, RNF7, ROBO4, RRP1B, RYR3, SARDH, SDS, SERPINB10, SH2D1A, SHQ1, SIGLEC6, SIGLEC8, SKI, SLAMF1, SLC19A1, SLC4A1, SLC9A5, SLCO5A1, SNX2, SPAG8, SSR4, TACSTD2, TAF15, TBC1D5, TBX4, TCEAL4, TGM5, THBD, TIE1, TLR7, TNC, TNFRSF13B, TNFSF11, TNFSF18, TPO, TPSAB1, TRADD, TRAF3, TREM1, TSHB, TSPAN13, TSPAN32, TTLL5, TXNL4A, TYRP1, UAP1L1, UBE2G1, UBE2I, UBE2L3, UTP20, VCAN, VENTX, VPREB1, VPREB3, XPO7, ZBTB32, ZMYND11, ZNF221, ZNF282

Column: 13059_2017_1349_MOESM3_ESM.xlsx-xCell_signatures_txt-Unnamed_13
Caption: and innate immunity cells, hematopoietic progenitors, epithelial cells, and extracellular matrix cells (Additional file **3**)  The 489 cell type gene signatures. (XLSX 417 kb)
Genes (319): AAK1, ABTB2, ACD, ACE, ADIPOQ, ADNP, AGK, AHSP, ALG8, AMBP, ANPEP, AOX1, APCS, APOA1, APOF, ARHGEF1, ARHGEF15, ARPP21, B3GNT3, BAIAP3, BRDT, BTN2A1, BUD31, C3AR1, CABIN1, CACNA1A, CACNB4, CACNG1, CANX, CAPNS1, CASP10, CASQ1, CBY1, CCL13, CCL22, CCN2, CCR4, CCR5, CCT6A, CD101, CD209, CD34, CD3E, CD3G, CD6, CD63, CD79A, CD79B, CD80, CDC14A, CDK1, CDK2, CDK9, CEACAM4, CENPA, CFP, CHAD, CHMP2A, CHRNG, CILP, CLCN7, CLDN5, CLEC5A, CLIC1, CLSTN2, CMKLR1, CNMD, CNN1, CNR2, COL14A1, COL1A2, COL5A1, COL5A3, COPA, COX15, COX7B, COXFA4, CPA3, CRYBB1, CSF3R, CSNK1G3, CTBP1, CTLA4, CTSG, CUL7, CXCR2, CXCR3, CYBA, CYBB, CYP19A1, CYP27A1, DAB1, DAPK2, DCTD, DEFA4, DEPDC5, DHX8, DLAT, DLEC1, DNAH6, DNTT, DPYS, DSP, DSTN, DVL1, DYNC1H1, DYNC1LI2, DYNLL1, EFNB3, EIF1B, EIF2B2, ELAVL3, EREG, ERN1, EXD2, EZH1, FBXO40, FCER1G, FCER2, FEN1, FLT3, FLT4, FMO1, FMO3, FOXP3, FST, GABPA, GALNT8, GATA1, GGCX, GIMAP4, GIMAP6, GJB3, GNA15, GNB3, GNG5, GPR171, GPR4, GPSM3, GRIA3, GRSF1, GUCA1A, GYS2, GZMA, GZMK, H1-1, H3C1, H3C3, HAND2, HDAC6, HEXA, HEXB, HIC1, HINT1, HMGB2, HOXA3, HOXB2, HOXD11, HPD, HRH4, ICOS, IDUA, IFNG, IFRD2, IGLL1, IL18RAP, IL5RA, IMPACT, INPP4A, ITK, JAG2, JAK3, KANK3, KARS1, KCNA5, KCNAB2, KCNE4, KCNK10, KCNK13, KDR, KIF11, KLRD1, KLRG1, KRT6B, L1TD1, LAD1, LOXL1, LPAR4, LRRC36, LSP1, LTC4S, LTK, LY86, LY9, LYL1, LYVE1, MAPKAPK2, MDH2, MGAT2, MGAT5, MGMT, MMP19, MMP25, MMP3, MMP8, MNT, MORF4L2, MRPL15, MS4A1, MS4A4A, MS4A6A, MTRF1, MYCT1, MYH1, MYO9A, NCKAP1L, NDUFB1, NFATC4, NFE2L2, NKG7, NKX3-1, NMUR1, NOL9, NOTCH4, NPAS1, NSMAF, NT5C, NUP205, P2RY13, PADI2, PAICS, PCNT, PDCD1, PFN2, PHF20L1, PI3, PKD2L1, PKP1, PKP3, PLCG1, PLCL1, PLS3, PNOC, PNPLA2, POU2F1, PRG2, PRKG1, PSD, PSMB3, PSMB5, PTEN, PTGDR, PTPN4, QRSL1, RAB3GAP1, RANBP9, RAPSN, REM1, RGS1, RGS11, RHAG, RHCE, RNASE2, RNGTT, ROBO4, RUNX2, RUVBL1, S100B, SCARF1, SERPINB10, SFN, SH2D1A, SH2D3A, SIGLEC1, SIGLEC6, SIGLEC8, SIT1, SLAMF8, SLPI, SMC6, SNED1, SP140, SPIB, SPN, SPTAN1, SRP54, SSTR3, TBC1D16, TCTN3, TFEC, TIE1, TMED9, TMEM39B, TNFRSF13B, TNFSF11, TP73, TPP2, TRAF3, TRAT1, TREM1, TSLIG3A, TSPO, TUB, TUBB1, UBE2B, UBE2G1, UNG, VCAN, VENTX, VPREB3, VSIG4, VTI1B, WNT16, XCL1, ZCCHC8, ZNF236, ZNF611, ZNF701, ZNF771

Column: 13059_2017_1349_MOESM3_ESM.xlsx-xCell_signatures_txt-Unnamed_14
Caption: and innate immunity cells, hematopoietic progenitors, epithelial cells, and extracellular matrix cells (Additional file **3**)  The 489 cell type gene signatures. (XLSX 417 kb)
Genes (293): ADAM18, ADAMTS12, ADIPOQ, AIMP2, ANKRD1, ANKRD55, ANPEP, AOX1, AP1M2, AP2M1, APCS, APOA1, APOA2, ARHGAP15, ARHGEF15, ARL6IP4, ASH2L, BAG3, BEST1, BMS1, BRD2, C19orf53, C8A, CACNB2, CALB1, CAPN2, CASP5, CASQ1, CAST, CAV1, CCDC81, CCDC88A, CCL17, CCL23, CCR3, CCR6, CCR9, CD160, CD164, CD22, CD28, CD3G, CD63, CD79B, CD81, CD8A, CD9, CDC14A, CDC20, CDH15, CDSN, CELSR3, CETN2, CETP, CHMP7, CILP, CLEC1A, CLEC1B, CLEC5A, CLIC1, CLTC, CMA1, CNKSR1, CNR1, COL1A1, COL3A1, COL5A2, COL5A3, COPA, COPB1, CPA2, CPAP, CTLA4, CTNNA3, CTSG, CXCL13, CYBB, CYP19A1, DAB1, DAB2, DAD1, DAZL, DBI, DCN, DEPDC5, DGKB, DIAPH1, DIO2, DLEC1, DLG4, DNAJB1, DNAJB14, DPEP2, DPT, DUT, E4F1, ECHS1, EGR4, EIF4E, ELN, EPHA3, ERG, ERN1, EXOC1, F3, FCER1G, FCER2, FCN1, FDX1, FIBP, FLRT3, FNDC3A, GAST, GATA1, GGA2, GIPR, GJA4, GJB5, GK2, GNG3, GNLY, GOLGA4, GP1BA, GPR137, GPR15, GPR171, GPR3, GPR52, GYPA, GZMB, GZMK, H2AZ1, HARS1, HBB, HCRTR2, HES2, HEXA, HIF1A, HK3, HOXB3, HPD, HPGDS, HRH4, HSPB6, ICOS, IGBP1, IL1A, INSL3, IPO5, ISLR, ITGA2B, ITGA8, KANK3, KCNJ1, KCNJ13, KCNJ14, KCNK13, KDR, KIF22, KIF26B, KRT1, KRT19, KRT5, LAD1, LAG3, LAIR2, LAMA3, LAPTM4A, LAPTM4B, LPAR4, LRP4, LTF, LY6H, LYST, MAK, MAN2C1, MAPK14, MBD4, MCM3, MEP1B, MIF, MLH3, MMP25, MMRN1, MMRN2, MRPL28, MS4A6A, MSH3, MSR1, MTRF1, MYH2, NDUFA8, NDUFB7, NDUFS2, NDUFS5, NFE2L2, NKG7, NOP53, NOTCH4, NPAT, OMD, P2RY14, PAX2, PGM1, PI3, PIR, PLCG1, PLCL1, PNOC, PNPLA2, POLR1G, POLR2A, POP5, PREB, PRF1, PRG2, PRKCB, PRTN3, PSMD10, PTCRA, PTGDR, PTGIR, PURA, QPCT, QRSL1, RABGEF1, RALA, RAPGEF1, RARA, RASA2, RBL2, RFC4, RHD, RHOF, RNASE3, RUNX1, RUVBL1, SARDH, SCAMP3, SCRG1, SERPINB5, SFN, SGCA, SGCD, SH2D1A, SH3BP1, SIGLEC9, SLC19A1, SLC1A2, SLC1A7, SLC25A32, SLC31A1, SNED1, SNX2, SORCS3, SOX15, SPTAN1, SSR4, ST14, TBX4, TCF21, TCL1A, TKTL1, TLX2, TPM3, TPP1, TPR, TRADD, TRAF1, TRAT1, TREM1, TREM2, TRIM3, TRMT112, TRPM6, TSHR, TTN, TULP4, UBAP2, UBE2I, USP6, VPREB3, VPS54, VWF, WASHC3, WNT16, XCL1, ZBTB32, ZFTA, ZNF16, ZNF197, ZNF264, ZNF471

Column: 13059_2017_1349_MOESM3_ESM.xlsx-xCell_signatures_txt-Unnamed_15
Caption: and innate immunity cells, hematopoietic progenitors, epithelial cells, and extracellular matrix cells (Additional file **3**)  The 489 cell type gene signatures. (XLSX 417 kb)
Genes (294): ABCB1, ABI1, ADAMDEC1, ADAMTS12, AFF2, AHSP, ALDH1A2, AOX1, APCS, APOA1, APOA2, APOB, ARL8B, BAHCC1, BTNL8, C9, CACNB4, CAMK2B, CBLC, CCL1, CCL22, CCL23, CCNC, CCNG1, CCR3, CCR5, CD160, CD4, CD80, CD8A, CD8B, CD96, CDC27, CDH15, CDK7, CDK9, CDKN3, CEPT1, CGRRF1, CHAF1B, CHD1L, CHIT1, CHRM2, CHRND, CLC, CLCN1, CLCN5, CLCN7, CLEC1A, CLTA, CLTC, CNKSR1, CNR2, COG2, COL10A1, COL19A1, COL1A2, COL5A1, COL5A3, COL6A1, COPA, COPB1, COPS8, CORO7, COX4I1, COX5B, COX6A2, CPA3, CPB1, CRTAM, CSF1, CSF2RB, CSF3R, CTSW, CUBN, CUX2, CXCL13, DBI, DCT, DDX3X, DEFB1, DEPDC5, DIAPH1, DLEC1, DNASE2B, DPEP2, DPT, DPYSL3, DSP, DUT, DVL1, ECHS1, ECT2, EIF2S2, ELANE, ELAVL3, ELL, EMD, ENO1, EPX, ERLIN1, F13A1, FAM124B, FANCA, FAT2, FBXL5, FCAR, FCER1G, FCRL2, FDPS, FGR, FKBP15, FLT1, FOLR2, FOXG1, GCM1, GDF5, GIPR, GMFB, GNG3, GOLGA3, GOLGA4, GOSR2, GP1BA, GP5, GPN3, GPR183, GPR52, GRM6, GTF2H5, GYPB, GZMK, H2AZ1, H3-3B, HBB, HBD, HCK, HDC, HEXB, HIC1, HLA-DQA1, HMOX2, HOXC10, HS3ST3B1, HSP90B1, HSPB7, HTR2B, HTRA2, HYAL2, IARS1, IGLL1, IKZF4, IL12B, IL1A, IL1B, IL2RB, ISLR, ITK, KANK3, KCNJ1, KIAA1614, KIF22, KIF3B, KIRREL1, KLF1, KLF15, KLHL9, KNG1, KRT6B, LAG3, LAIR1, LAMB3, LAMP1, LAPTM4B, LAX1, LECT2, LGALS1, LIMD2, LPO, LTBR, MAP3K9, MAPK12, MBD4, MED7, MGAT2, MKI67, MMP17, MMP3, MMP8, MNT, MORF4L2, MPZL2, MS4A2, MS4A6A, MSL3, MYH7, MYL4, MYL6, MYO16, NAP1L4, NCR1, NDUFB4, NDUFS5, NFKB1, NFYA, NKRF, NKTR, NNAT, NOVA2, NR2C1, PCDHGA11, PDCD1, PHF20, PIWIL2, PKP1, PLCL1, PNMA8A, PNPLA2, POLE, POU3F3, POU6F1, PPP2CA, PREB, PRELP, PRKAG1, PRKG2, PRL, PRTN3, PRX, PSMD2, PSMG1, PTGDR, PTPN4, QRSL1, RALA, RAPGEF6, RBL2, RGS13, RING1, RNASE2, ROBO4, RPA3, RPL8, S100A12, SARDH, SEC24A, SFN, SGCD, SGCG, SIGLEC6, SIRPG, SLAMF8, SLC19A1, SLC45A2, SLC4A1, SNUPN, SNX2, SOX15, SP140, STAP1, STUB1, SULT2B1, SUPV3L1, TACSTD2, TGFA, THADA, TMED1, TMEM40, TNFRSF13B, TNFRSF14, TNFRSF4, TNFSF11, TNNI1, TNXB, TP53AIP1, TRAT1, TREM1, TRIM48, TRMT61A, TRPM1, UBASH3A, UBE2B, UBE2N, UTP20, VWF, XCL1, XPNPEP3, ZAP70, ZBTB22, ZBTB32, ZKSCAN3, ZNF629, ZNF710, ZNHIT3

Column: 13059_2017_1349_MOESM3_ESM.xlsx-xCell_signatures_txt-Unnamed_16
Caption: and innate immunity cells, hematopoietic progenitors, epithelial cells, and extracellular matrix cells (Additional file **3**)  The 489 cell type gene signatures. (XLSX 417 kb)
Genes (275): AAK1, ACTR1A, ADAMTS12, AHSP, AP2S1, AP3B1, APCS, APOA1, APOA2, APOBEC3C, APOC3, ARHGAP15, ARHGAP33, ASAP3, B3GNT3, BANP, BEST1, CALB1, CCDC81, CCL24, CCL25, CCL7, CCL8, CCR1, CCR2, CCR5, CCR6, CD19, CD33, CD37, CD86, CD8B, CDH18, CDH19, CDK4, CENPE, CETN3, CETP, CGRRF1, CHMP7, CHRND, CHRNG, CLCN7, CLEC10A, CLEC5A, CLIC1, CLSTN2, CMKLR1, CNKSR1, CNTFR, COL3A1, COL6A1, COL6A2, COMP, COPA, COPB1, COPZ1, COX7B, COX8A, CPA1, CR1, CRTAM, CRYBB1, CSF1R, CSN1S1, CSNK2A2, CTBP2, CTNNA1, CTSG, CUEDC2, CX3CR1, DAXX, DCTN6, DIPK2B, DLG2, DLK2, DNAJB1, DR1, DVL1, ECHDC1, ECHS1, EDA2R, EDNRB, EIF4E2, EIF6, ELF3, ELN, EMCN, EPHA3, ERF, ERN1, ETF1, EWSR1, EXD2, FARP2, FBLN2, FBXO7, FCER2, FCN1, FCRL2, FDX1, FGF7, FGFR3, FLT4, FPR3, FXYD7, G0S2, GAD2, GATA1, GDI2, GNAS, GOLGB1, GOT2, GPD1, GPR15, GPR18, GPR3, GRB7, GYPE, GZMM, H4C6, HAMP, HBD, HDC, HINT1, HK3, HMGB2, HMGN4, HMOX2, HNRNPA1, HNRNPU, HOXD1, HPGDS, HS3ST2, HSPA4, HYAL2, ICOS, IFNAR1, IFT38, IL18RAP, IL1B, IL2RA, IL5RA, IMPDH2, INHBC, INPP4A, IPO5, IRF4, ITGB4, ITIH3, JAK3, KIF3B, KLF1, KLRG1, KRT14, KRT75, KRTAP1-1, KSR1, LDB1, LEP, LILRB4, LLGL2, LSM1, LSM2, M6PR, MACROH2A1, MAP2K5, MAP3K7, MAPK12, MASP1, MCF2L2, MDC1, MEN1, MLH1, MLLT1, MMP17, MMP19, MMP25, MMRN2, MORF4L2, MPHOSPH6, MPO, MRPL24, MTMR3, MTRF1, MUC6, MYBL2, MYH8, MYOZ1, NBR1, NEK2, NFATC4, NFRKB, NKAPD1, NKG7, NPAT, OMG, P4HB, PARP11, PDE3A, PHF20L1, PI3, PIK3C2A, PLCL1, PNP, PODXL, POU3F3, PPP2CA, PPP2R5C, PRF1, PRMT2, PSD, PTEN, PTGDR, PTN, RAB25, RAD9A, RARA, RBL2, REM1, RETN, RNASE2, RNASE3, RNF216, RNF34, RPL37A, RPL38, RUVBL1, S1PR2, SCEL, SEC24A, SH2D1A, SIM1, SLC11A1, SLC17A4, SLC1A7, SMAD5, SNPH, SNRPD1, SOX15, SOX18, SPAG16, SPAG8, SSNA1, STAG3, STAT2, SULT2B1, SUPV3L1, TBC1D16, TBCC, TBX21, TEK, TMEM147, TMEM39A, TNFRSF13B, TNNT2, TNPO3, TPP1, TPP2, TRAF3, TREM1, TRPM6, TRRAP, TSC1, TSPAN13, TUBA1B, TXN, UBE2G1, UBE2L3, USO1, VPREB3, WRAP53, XPNPEP2, ZFC3H1, ZMYND11
